Paper: PMC9978323 (part 4 of 4)
Source: Rummagene, which extracts columns of genes from supplementary tables. Genes are given as human symbols even where the study used another organism, and not in the table's order.

Column: mmc2.xlsx-Supp_Table_1-Unnamed_73
Caption: Supplementary material Additional tables comprising significant genes from the different analyses
Genes (2164): ABCA4, ABCA7, ABCC2, ABCD3, ABCG1, ABHD17A, ABHD8, ACADM, ACER1, ACOT11, ACP4, ACP5, ACP7, ACSBG2, ACSM6, ACTA2, ACTL9, ACTMAP, ACTN4, ACTR1A, ADAMTS1, ADAMTS10, ADAMTS5, ADAMTSL5, ADARB1, ADAT3, ADGRE1, ADGRE2, ADGRE3, ADGRE5, ADGRL1, ADGRL2, ADGRL4, ADIRF, ADM5, ADORA3, AGL, AGPAT3, AHCYL1, AIRE, AK4, AK5, AKAP8, AKAP8L, AKNAD1, AKT1S1, AKT2, ALDH16A1, ALDH18A1, ALG14, ALG6, ALKBH6, ALKBH7, ALX3, AMH, AMIGO1, AMPD1, AMPD2, AMY1A, AMY1B, AMY1C, AMY2A, AMY2B, ANGPTL3, ANGPTL4, ANGPTL6, ANGPTL8, ANKLE1, ANKRD1, ANKRD13C, ANKRD2, ANKRD22, ANKRD24, ANKRD27, ANO8, ANXA11, AP1M1, AP1M2, AP2A1, AP2S1, AP3D1, AP4B1, APBA3, APC2, APLP1, APOC1, APOC2, APOC4, APOE, APP, ARHGAP19, ARHGAP29, ARHGAP33, ARHGAP35, ARHGAP45, ARHGEF1, ARHGEF18, ARID3A, ARL3, ARMC6, ARMH3, ARRDC2, ARRDC5, AS3MT, ASB17, ASF1B, ASPDH, ATAD1, ATCAY, ATF5, ATG4C, ATG4D, ATP13A1, ATP1A1, ATP1A3, ATP4A, ATP5F1D, ATP5MK, ATP5PB, ATP5PF, ATP5PO, ATP8B3, ATXN7L2, AURKC, AVPI1, AXL, AZU1, B3GALT5, B3GNT3, B3GNT8, B9D2, BABAM1, BACE2, BACH1, BAGE, BAGE3, BAGE4, BARHL2, BAX, BBC3, BCAM, BCAR3, BCAS2, BCAT2, BCKDHA, BCL10, BCL2L12, BCL2L15, BCL3, BEST2, BICRA, BLNK, BLOC1S2, BLOC1S3, BLVRB, BMPR1A, BORCS7, BORCS8, BORCS8-MEF2B, BRD4, BRDT, BRME1, BRSK1, BRWD1, BSG, BSND, BSPH1, BST2, BTAF1, BTBD2, BTBD8, BTF3L4, BTG3, BTRC, C10orf62, C10orf95, C19orf12, C19orf25, C19orf33, C19orf38, C19orf44, C19orf47, C19orf53, C19orf67, C19orf73, C19orf81, C19orf84, C1orf141, C1orf146, C1orf162, C1orf185, C1orf52, C1orf87, C21orf140, C21orf58, C21orf91, C2CD2, C2CD4C, C3, C5AR1, C5AR2, C8A, C8B, CA11, CABP5, CACHD1, CACNA1A, CACNG6, CACNG7, CACNG8, CACTIN, CADM4, CALHM1, CALHM2, CALHM3, CALM3, CALR, CALR3, CAMSAP3, CAPN12, CAPNS1, CAPS, CAPZA1, CARD8, CARM1, CASP14, CASQ2, CATSPERD, CATSPERG, CBARP, CBLC, CBR1, CBR3, CBS, CC2D1A, CC2D1B, CC2D2B, CCDC106, CCDC124, CCDC159, CCDC18, CCDC61, CCDC8, CCDC9, CCDC97, CCER2, CCL25, CCN1, CCNE1, CCNJ, CCNP, CCSER2, CCT8, CD101, CD177, CD2, CD209, CD22, CD320, CD33, CD37, CD53, CD58, CD70, CD79A, CDC14A, CDC34, CDC37, CDC42EP5, CDC7, CDCP2, CDHR1, CDKN2C, CDKN2D, CEACAM1, CEACAM16, CEACAM18, CEACAM19, CEACAM20, CEACAM21, CEACAM3, CEACAM4, CEACAM5, CEACAM6, CEACAM7, CEACAM8, CEBPA, CEBPG, CELF5, CELSR2, CEP55, CEP89, CEPT1, CERS1, CERS4, CFAP276, CFAP298, CFAP410, CFAP43, CFAP58, CFD, CGB1, CGB2, CGB3, CGB5, CGB7, CGB8, CH25H, CHAF1A, CHAF1B, CHERP, CHI3L2, CHIA, CHODL, CHST8, CHUK, CIB3, CIC, CILP2, CIMAP1D, CIMAP2, CIMAP3, CIRBP, CKM, CLASRP, CLC, CLCA1, CLCA2, CLCA4, CLCC1, CLDN14, CLDN17, CLDN8, CLDND2, CLEC11A, CLEC17A, CLEC4G, CLEC4M, CLIC6, CLIP3, CLPP, CLPTM1, CNFN, CNN1, CNN2, CNN3, CNNM1, CNNM2, CNOT3, COA7, COL11A1, COL17A1, COL18A1, COL24A1, COL5A3, COL6A1, COL6A2, COLGALT1, COMP, COPE, COQ8B, COX15, COX6B1, COX6B2, COX7A1, CPAMD8, CPEB3, CPN1, CPT1C, CPT2, CRB3, CREB3L3, CRLF1, CRTAC1, CRTC1, CRX, CRYAA, CRYZ, CRYZL1, CSDE1, CSF1, CSNK1G2, CSTB, CTBS, CTH, CTTNBP2NL, CTU1, CTXN1, CUEDC2, CUTC, CWF19L1, CXADR, CXCL17, CYB561D1, CYB5R5, CYP17A1, CYP26A1, CYP26C1, CYP2A13, CYP2A6, CYP2A7, CYP2B6, CYP2C18, CYP2C19, CYP2C8, CYP2C9, CYP2F1, CYP2J2, CYP2S1, CYP4F11, CYP4F12, CYP4F2, CYP4F22, CYP4F3, CYP4F8, CYTH2, CYYR1, CZIB, DAB1, DACT3, DAND5, DAPK3, DAZAP1, DBP, DBT, DCAF15, DCLRE1B, DDA1, DDAH1, DDX20, DDX39A, DDX49, DEDD2, DENND1C, DENND2C, DENND2D, DEPDC1, DHCR24, DHDH, DHPS, DHX34, DIO1, DIP2A, DIPK1A, DIRAS1, DIRAS3, DKKL1, DLL3, DMAC2, DMKN, DMPK, DMRTA2, DMRTB1, DMRTC2, DMWD, DNAAF3, DNAI3, DNAI4, DNAJB1, DNAJB4, DNAJC28, DNAJC6, DNASE2, DNASE2B, DNM2, DNMBP, DNMT1, DNMT3L, DNTT, DNTTIP2, DOCK6, DOCK7, DOHH, DONSON, DOP1B, DOT1L, DPCD, DPF1, DPH5, DPP9, DPRX, DPY19L3, DPYD, DR1, DRAM2, DSCAM, DUS3L, DUXA, DYDC1, DYDC2, DYNLT5, DYRK1A, DYRK1B, EBI3, ECH1, ECHDC2, ECSIT, EEF2, EEIG2, EFCAB7, EFNA2, EFNA5, EGLN2, EHD2, EID2, EID2B, EIF3G, EIF3K, EIF5AL1, ELAC1, ELANE, ELAPOR1, ELAVL1, ELAVL3, ELAVL4, ELL, ELOF1, ELOVL3, ELSPBP1, EMC10, EML2, EMP3, ENTPD1, ENTPD7, EPCIP, EPHX3, EPHX4, EPN1, EPOR, EPS15, EPS15L1, EPS8L1, EPS8L3, ERCC1, ERCC2, ERF, ERG, ERICH3, ERICH4, ERLIN1, ERVH48-1, ERVV-1, ERVV-2, ETFB, ETHE1, ETS2, ETV2, EVA1C, EVI5, EVI5L, EXOC3L2, EXOC6, EXOSC1, EXOSC5, EXTL2, F2RL3, F3, FAAP24, FAF1, FAM151A, FAM174C, FAM187B, FAM25A, FAM32A, FAM3B, FARSA, FAS, FBL, FBN3, FBXL12, FBXL15, FBXO17, FBXO27, FBXO46, FBXW4, FBXW9, FCAR, FCER2, FCGBP, FCGRT, FCHO1, FDX2, FEM1A, FFAR1, FFAR2, FFAR3, FFAR4, FGF21, FGF22, FGF8, FGFBP3, FGGY, FIZ1, FKBP8, FKRP, FLT3LG, FNBP1L, FNDC7, FOSB, FOXA3, FOXD3, FPGT, FPGT-TNNI3K, FPR1, FPR2, FPR3, FRA10AC1, FRAT1, FRAT2, FRRS1, FSD1, FSTL3, FTCD, FTL, FUBP1, FUT1, FUT2, FUT3, FUT5, FUT6, FUZ, FXYD1, FXYD3, FXYD5, FXYD7, FYB2, FZR1, GABPA, GADD45A, GADD45B, GADD45GIP1, GALP, GAMT, GAPDHS, GARIN5A, GARIN5B, GARRE1, GART, GATAD2A, GATD3, GBF1, GBP1, GBP2, GBP3, GBP4, GBP5, GBP6, GBP7, GCDH, GCLM, GDAP2, GDF15, GEMIN7, GET1, GET1-SH3BGR, GET3, GFI1, GFY, GGN, GHITM, GIPC1, GIPC2, GIPC3, GIPR, GLIS1, GLMN, GLUD1, GMFG, GMIP, GNA11, GNA15, GNAI3, GNAT2, GNG12, GNG5, GNG7, GNG8, GOLGA7B, GOT1, GP6, GPATCH1, GPI, GPR108, GPR15LG, GPR32, GPR4, GPR61, GPR88, GPSM2, GPX4, GPX7, GRAMD1A, GRID1, GRIK1, GRIK5, GRIN2D, GRIN3B, GRWD1, GSK3A, GSTM1, GSTM2, GSTM3, GSTM4, GSTM5, GSTO1, GSTO2, GTF2B, GTF2F1, GTPBP3, GYS1, GZMM, HACL2, HAMP, HAPLN4, HAS1, HAUS5, HAUS8, HCN2, HCST, HDGFL2, HECTD2, HELLS, HEMK2, HENMT1, HFM1, HHEX, HIF1AN, HIF3A, HIPK1, HIPK4, HLCS, HMG20B, HMGN1, HNRNPL, HNRNPM, HNRNPUL1, HOGA1, HOMER3, HOOK1, HOOK2, HPN, HPS1, HPS6, HPSE2, HRC, HS2ST1, HSD11B1L, HSD17B14, HSF2BP, HSH2D, HSPA13, HSPB6, HSPBP1, HTR7, HUNK, ICAM1, ICAM3, ICAM4, ICAM5, ICOSLG, IDE, IER2, IFI30, IFI44, IFI44L, IFIT1, IFIT1B, IFIT2, IFIT3, IFIT5, IFNAR1, IFNAR2, IFNGR2, IFNL1, IFNL2, IFNL3, IFNL4, IFT25, IGFL1, IGFL2, IGFL3, IGFL4, IGFLR1, IGLON5, IGSF23, IGSF3, IGSF5, IL10RB, IL11, IL12RB1, IL12RB2, IL23R, IL27RA, IL4I1, ILF3, INA, INAFM1, INKA2, INSL3, INSL5, INSR, IQCN, IRF2BP1, IRF3, IRGC, IRGQ, ISOC2, ISYNA1, ITGB2, ITGB3BP, ITPKC, ITPRIP, ITSN1, IZUMO1, IZUMO2, IZUMO4, JAK1, JAK3, JAM2, JOSD2, JSRP1, JUN, JUNB, JUND, KANK2, KANK3, KANK4, KASH5, KAZALD1, KCNA10, KCNA2, KCNA3, KCNA7, KCNC3, KCNC4, KCND3, KCNE1, KCNE2, KCNIP2, KCNJ14, KCNJ15, KCNJ6, KCNK6, KCNN1, KCNN4, KCTD15, KDELR1, KDM4B, KEAP1, KHSRP, KIF11, KIF20B, KIR2DL1, KIR2DL2, KIR2DL3, KIR2DL4, KIR2DS1, KIR2DS2, KIR2DS3, KIR2DS4, KIR2DS5, KIR3DL1, KIR3DL2, KIR3DL3, KIR3DS1, KIRREL2, KISS1R, KLC3, KLF1, KLF16, KLF2, KLHL26, KLK1, KLK10, KLK11, KLK12, KLK13, KLK14, KLK15, KLK2, KLK3, KLK4, KLK5, KLK6, KLK7, KLK8, KLK9, KLLN, KMT2B, KMT5C, KPTN, KRI1, KRTAP10-1, KRTAP10-10, KRTAP10-11, KRTAP10-12, KRTAP10-2, KRTAP10-3, KRTAP10-4, KRTAP10-5, KRTAP10-6, KRTAP10-7, KRTAP10-8, KRTAP10-9, KRTAP11-1, KRTAP12-1, KRTAP12-2, KRTAP12-3, KRTAP12-4, KRTAP13-1, KRTAP13-2, KRTAP13-3, KRTAP13-4, KRTAP15-1, KRTAP19-1, KRTAP19-2, KRTAP19-3, KRTAP19-4, KRTAP19-5, KRTAP19-6, KRTAP19-7, KRTAP19-8, KRTAP20-1, KRTAP20-2, KRTAP20-3, KRTAP20-4, KRTAP21-1, KRTAP21-2, KRTAP21-3, KRTAP22-1, KRTAP22-2, KRTAP23-1, KRTAP24-1, KRTAP25-1, KRTAP26-1, KRTAP27-1, KRTAP6-1, KRTAP6-2, KRTAP6-3, KRTAP7-1, KRTAP8-1, KRTDAP, KTI12, KXD1, KYAT3, L1TD1, LAIR1, LAIR2, LAMTOR5, LBX1, LCA5L, LCOR, LDB1, LDB3, LDLR, LDLRAD1, LENG1, LENG8, LENG9, LEPR, LEPROT, LEUTX, LGALS13, LGALS14, LGALS16, LGALS4, LGALS7, LGALS7B, LGI1, LGI4, LHB, LHX8, LIG1, LILRA1, LILRA2, LILRA4, LILRA5, LILRA6, LILRB1, LILRB2, LILRB3, LILRB4, LILRB5, LIM2, LIN37, LIN7B, LINGO3, LIPA, LIPE, LIPF, LIPI, LIPJ, LIPK, LIPM, LIPN, LMNB2, LMO4, LMTK3, LOC102723475, LOC102724428, LOC102724594, LOC102724652, LONP1, LOXL4, LPAR2, LPAR3, LRFN1, LRFN3, LRG1, LRIF1, LRIG2, LRIT1, LRIT2, LRP3, LRP8, LRRC25, LRRC3, LRRC39, LRRC40, LRRC42, LRRC4B, LRRC7, LRRC8B, LRRC8C, LRRC8D, LRRC8E, LRRIQ3, LSM14A, LSM4, LSM7, LSR, LSS, LTBP4, LTN1, LYL1, LYPD3, LYPD4, LYPD5, LZTS2, MAB21L3, MADCAM1, MAG, MAGI3, MAGOH, MAMSTR, MAN1A2, MAN2B1, MAP1S, MAP2K2, MAP2K7, MAP3K10, MAP3K7CL, MAP4K1, MARK4, MARVELD1, MAST1, MAST3, MAT1A, MATK, MAU2, MBD3, MBD3L1, MBD3L2, MBD3L3, MBD3L4, MBD3L5, MBOAT7, MCEMP1, MCM3AP, MCOLN1, MCOLN2, MCOLN3, ME2, MED16, MED25, MED26, MED29, MEF2B, MEGF8, MEIOSIN, MEIS3, MEX3D, MFSD12, MIA, MICOS13, MIDN, MIER1, MIER2, MIGA1, MINPP1, MIS18A, MISP, MISP3, MKNK2, MLLT1, MMRN2, MMS19, MOB3A, MORC3, MORN4, MOV10, MPND, MPV17L2, MRAP, MRI1, MROH7, MRPL34, MRPL37, MRPL39, MRPL4, MRPL43, MRPL54, MRPS12, MRPS6, MSH4, MTF2, MUC16, MVB12A, MX1, MX2, MYADM, MYBPC2, MYBPHL, MYDGF, MYH14, MYO1F, MYO9B, MYOF, MYPOP, MYSM1, NACC1, NANOS2, NANOS3, NAPA, NAPSA, NAT14, NBPF4, NBPF6, NCAM2, NCAN, NCCRP1, NCLN, NCR1, NDC1, NDUFA11, NDUFA13, NDUFA3, NDUFA7, NDUFB7, NDUFB8, NDUFS7, NDUFV3, NECTIN2, NEGR1, NEURL1, NEXN, NFIA, NFIC, NFIX, NFKB2, NFKBIB, NFKBID, NGF, NHLH2, NIBAN3, NKG7, NKPD1, NKX2-3, NLRP11, NLRP12, NLRP13, NLRP2, NLRP4, NLRP5, NLRP7, NLRP8, NLRP9, NMRK2, NOC3L, NOLC1, NOP53, NOSIP, NOTCH3, NOVA2, NPAS1, NPHS1, NPM3, NR1H2, NR2C2AP, NR2F6, NRAS, NRDC, NRG3, NRIP1, NRTN, NT5C2, NTF4, NTN5, NTNG1, NUCB1, NUDT19, NUMBL, NUP62, NUTM2A, NUTM2B, NUTM2D, NWD1, NXNL1, OAZ1, OCEL1, ODAD1, ODAD3, ODF2L, OGA, OLFM2, OLFM3, OLFML3, OLIG1, OLIG2, OMA1, ONECUT3, OPA3, OPALIN, OPN4, OR10H1, OR10H2, OR10H3, OR10H4, OR10H5, OR1I1, OR1M1, OR2Z1, OR4F17, OR7A10, OR7A17, OR7A5, OR7C1, OR7C2, OR7D2, OR7D4, OR7E24, OR7G1, OR7G2, OR7G3, ORC1, OSBPL9, OSCAR, OVGP1, OVOL3, P2RY11, PAF1, PAFAH1B3, PAK4, PALM, PALM3, PALMD, PANK1, PAPSS2, PARS2, PATJ, PAX2, PAXBP1, PBX4, PCBP3, PCGF5, PCGF6, PCNT, PCP2, PCP4, PCSK4, PCSK9, PDCD11, PDCD2L, PDCD5, PDE4A, PDE4B, PDE4C, PDE6C, PDE9A, PDLIM1, PDXK, PDZD7, PEAK3, PEG3, PEPD, PET100, PEX11G, PFKL, PGAM1, PGLS, PGLYRP1, PGLYRP2, PGM1, PGPEP1, PHLDB3, PHTF1, PI4K2A, PIAS4, PIGK, PIGP, PIH1D1, PIK3AP1, PIK3R2, PIN1, PINLYP, PIP5K1C, PITX3, PKD2L1, PKN1, PKN2, PKNOX1, PLA2G4C, PLAC9, PLAUR, PLCE1, PLD3, PLEKHA4, PLEKHF1, PLEKHG2, PLEKHJ1, PLIN3, PLIN4, PLIN5, PLK5, PLPP2, PLPP3, PLPPR2, PLPPR3, PLPPR4, PLPPR5, PLVAP, PNKP, PNMA8A, PNMA8B, PNPLA6, PODN, PODNL1, POFUT2, POLD1, POLL, POLR1G, POLR2E, POLR2I, POLRMT, POP4, POTED, POU2F2, PPAN, PPAN-P2RY11, PPFIA3, PPIF, PPM1J, PPM1N, PPP1R12C, PPP1R13L, PPP1R14A, PPP1R15A, PPP1R37, PPP1R3C, PPP2R1A, PPP5C, PPP6R1, PPRC1, PRAM1, PRDM15, PRDX2, PRKAA2, PRKACA, PRKACB, PRKCG, PRKCSH, PRKD2, PRMT1, PRMT2, PRMT6, PRODH2, PROK1, PROSER3, PRPF31, PRPF38A, PRPF38B, PRR12, PRR19, PRR22, PRR36, PRRG2, PRSS57, PRTN3, PRX, PRXL2A, PSD, PSENEN, PSG1, PSG11, PSG2, PSG3, PSG4, PSG5, PSG6, PSG7, PSG8, PSG9, PSMA5, PSMC4, PSMD8, PSMG1, PSPN, PSRC1, PTBP1, PTBP2, PTEN, PTGER1, PTGER3, PTGFR, PTGFRN, PTGIR, PTH2, PTOV1, PTPN22, PTPRH, PTPRS, PTTG1IP, PVR, PWP2, PYROXD2, QPCTL, QTRT1, R3HCC1L, R3HDM4, RAB11B, RAB3A, RAB3B, RAB3D, RAB4B, RAB8A, RABAC1, RABGGTB, RAD23A, RANBP3, RAP1A, RASAL3, RASGRP4, RASIP1, RAVER1, RAVER2, RAX2, RBM11, RBM15, RBM42, RBMXL1, RBP4, RCAN1, RCN3, RDH13, RDH8, REEP6, RELB, RETN, REX1BD, REXO1, RFPL4A, RFPL4AL1, RFX1, RFX2, RFXANK, RGL3, RGR, RGS9BP, RHOC, RHPN2, RINL, RIPK4, RIPPLY3, RLN3, RNASEH2A, RNF11, RNF126, RNLS, RNPC3, ROR1, RPAP2, RPE65, RPEL1, RPF1, RPL13A, RPL18, RPL18A, RPL28, RPL36, RPL5, RPP30, RPS11, RPS15, RPS16, RPS19, RPS28, RPS9, RPSA2, RRAS, RRP1, RRP12, RRP1B, RSBN1, RSPH1, RSPH6A, RTBDN, RTCA, RTN2, RUNX1, RUVBL2, RWDD2B, RWDD3, RYR1, S100B, S1PR1, S1PR2, S1PR4, S1PR5, SACK1E, SAE1, SAFB, SAFB2, SAMD1, SAMD13, SAMD4B, SAMSN1, SARS2, SASS6, SAXO5, SBK2, SBK3, SBNO2, SBSN, SCAF1, SCAF4, SCAMP4, SCD, SCGB2B2, SCN1B, SCP2, SDHAF1, SEC31B, SELENOV, SELENOW, SEMA4G, SEMA6B, SERBP1, SERTAD1, SERTAD3, SETD4, SETSIP, SF3A2, SFR1, SFRP5, SFTPA1, SFTPA2, SFTPD, SFXN2, SFXN3, SGIP1, SGTA, SH2D3A, SH2D4B, SH3BGR, SH3GL1, SH3GLB1, SH3PXD2A, SHANK1, SHC2, SHD, SHFL, SHISA7, SHISAL2A, SHKBP1, SHLD2, SIGLEC10, SIGLEC11, SIGLEC12, SIGLEC14, SIGLEC16, SIGLEC5, SIGLEC6, SIGLEC7, SIGLEC8, SIGLEC9, SIGLECL1, SIK1, SIKE1, SIM2, SIN3B, SIPA1L3, SIRT2, SIRT6, SIX5, SLC16A1, SLC16A12, SLC16A4, SLC17A7, SLC19A1, SLC1A5, SLC1A6, SLC1A7, SLC22A15, SLC25A23, SLC25A24, SLC25A28, SLC25A41, SLC25A42, SLC27A1, SLC30A7, SLC35A3, SLC35D1, SLC35E1, SLC35G1, SLC37A1, SLC39A3, SLC44A2, SLC44A3, SLC44A5, SLC5A3, SLC5A5, SLC68A1, SLC6A16, SLC6A17, SLC71A1, SLC7A10, SLC7A9, SLC8A2, SLF2, SLIT1, SLK, SLX9, SMAD3, SMAD4, SMARCA4, SMG9, SMIM11, SMIM17, SMIM24, SMIM7, SNAPC2, SNCG, SNRNP70, SNRPA, SNRPD2, SNX7, SOD1, SON, SORBS1, SORCS1, SORCS3, SORT1, SPACA4, SPACA6, SPAG17, SPATA1, SPATC1L, SPC24, SPHK2, SPIB, SPINT2, SPMAP2, SPPL2B, SPRED3, SPTBN4, SRRM5, SRSF11, SSBP3, SSBP4, SSC5D, SSX2IP, ST6GALNAC3, ST6GALNAC5, ST7L, STAMBPL1, STAP2, STK11, STN1, STRIP1, STRN4, STX10, STXBP2, STXBP3, SUFU, SUGP1, SUGP2, SULT2A1, SULT2B1, SUMO3, SUPT5H, SWSAP1, SYCE2, SYCN, SYCP1, SYDE1, SYDE2, SYMPK, SYNE4, SYNGR4, SYNJ1, SYPL2, SYT3, SYT5, SYT6, TACSTD2, TAF13, TAF5, TAFA3, TARM1, TBC1D12, TBC1D17, TBCB, TBX15, TBXA2R, TCEANC2, TCF3, TCP10L, TCTN3, TDRD12, TEAD2, TECR, TEKTIP1, TEKTL1, TENT5C, TEX101, TFF1, TFF2, TFF3, TFPT, TGFB1, TGFBR3, TGFBR3L, THAP8, THOP1, TIAM1, TICAM1, TIMM13, TIMM29, TIMM44, TIMM50, TINCR, TIPE1, TJP3, TLCD4, TLCD4-RWDD3, TLE2, TLE5, TLE6, TLL2, TLX1, TM2D1, TM6SF2, TM9SF3, TMC4, TMED1, TMED5, TMEM143, TMEM145, TMEM147, TMEM150B, TMEM160, TMEM161A, TMEM167B, TMEM190, TMEM205, TMEM221, TMEM238, TMEM254, TMEM259, TMEM38A, TMEM50B, TMEM59, TMEM59L, TMEM61, TMEM86B, TMEM91, TMIGD2, TMIGD3, TMPRSS15, TMPRSS2, TMPRSS3, TMPRSS9, TNFSF14, TNFSF9, TNKS2, TNNI3, TNNI3K, TNNT1, TNPO2, TOMM40, TPGS1, TPM4, TPRX1, TPTE, TRAPPC10, TRAPPC2B, TRAPPC5, TRAPPC6A, TRIM33, TRIM45, TRIM8, TRIP10, TRIR, TRMT1, TRMT13, TRPM2, TRPM4, TSEN34, TSHB, TSHZ3, TSKS, TSLIG3C, TSPAN14, TSPAN16, TSPAN2, TSPEAR, TSSK6, TTC22, TTC3, TTC39A, TTC4, TTC9B, TTF2, TTLL7, TTYH1, TUBB4A, TULP2, TUT4, TXNDC12, TYK2, TYROBP, TYW3, U2AF1, U2AF1L4, U2AF2, UBA2, UBA52, UBASH3A, UBE2G2, UBE2S, UBE2U, UBL4B, UBL5, UBTD1, UBXN6, UHRF1, UMODL1, UNC13A, UPF1, UPK1A, UQCR11, UQCRFS1, URB1, URI1, USE1, USF2, USHBP1, USP1, USP16, USP24, USP25, USP29, USP33, VANGL1, VASP, VAV1, VAV3, VCAM1, VMAC, VN1R1, VN1R2, VN1R4, VPS26C, VRK3, VSIG10L, VSTM1, VSTM2B, VTCN1, WAPL, WARS2, WBP1L, WDR18, WDR3, WDR4, WDR47, WDR62, WDR77, WDR83, WDR83OS, WDR87, WDR88, WIZ, WLS, WNT2B, WNT8B, WTIP, XAB2, XPNPEP1, XRCC1, YBEY, YIF1B, YIPF1, YIPF2, YJEFN3, YJU2, YJU2B, ZBTB21, ZBTB32, ZBTB7A, ZC3H4, ZCCHC24, ZDHHC16, ZFP14, ZFP28, ZFP30, ZFP36, ZFP82, ZFR2, ZFYVE27, ZFYVE9, ZGLP1, ZIK1, ZIM2, ZIM3, ZMIZ1, ZNF100, ZNF101, ZNF112, ZNF114, ZNF121, ZNF134, ZNF136, ZNF14, ZNF146, ZNF154, ZNF155, ZNF160, ZNF17, ZNF175, ZNF177, ZNF180, ZNF181, ZNF20, ZNF208, ZNF211, ZNF221, ZNF222, ZNF223, ZNF224, ZNF225, ZNF226, ZNF227, ZNF229, ZNF230, ZNF233, ZNF234, ZNF235, ZNF253, ZNF254, ZNF257, ZNF260, ZNF264, ZNF266, ZNF28, ZNF283, ZNF284, ZNF285, ZNF296, ZNF30, ZNF302, ZNF304, ZNF317, ZNF320, ZNF326, ZNF331, ZNF333, ZNF345, ZNF347, ZNF350, ZNF358, ZNF382, ZNF383, ZNF404, ZNF414, ZNF415, ZNF416, ZNF419, ZNF420, ZNF426, ZNF428, ZNF429, ZNF43, ZNF430, ZNF431, ZNF432, ZNF433, ZNF439, ZNF44, ZNF440, ZNF441, ZNF442, ZNF443, ZNF444, ZNF45, ZNF460, ZNF461, ZNF468, ZNF470, ZNF471, ZNF473, ZNF480, ZNF486, ZNF490, ZNF491, ZNF492, ZNF493, ZNF506, ZNF507, ZNF518A, ZNF524, ZNF525, ZNF526, ZNF527, ZNF528, ZNF529, ZNF530, ZNF534, ZNF536, ZNF540, ZNF541, ZNF543, ZNF546, ZNF547, ZNF548, ZNF549, ZNF550, ZNF551, ZNF554, ZNF555, ZNF556, ZNF557, ZNF558, ZNF559, ZNF559-ZNF177, ZNF560, ZNF561, ZNF562, ZNF563, ZNF564, ZNF565, ZNF566, ZNF567, ZNF568, ZNF569, ZNF57, ZNF570, ZNF571, ZNF573, ZNF574, ZNF575, ZNF576, ZNF577, ZNF578, ZNF579, ZNF580, ZNF581, ZNF582, ZNF583, ZNF585A, ZNF585B, ZNF599, ZNF600, ZNF607, ZNF610, ZNF611, ZNF613, ZNF614, ZNF615, ZNF616, ZNF625, ZNF626, ZNF627, ZNF628, ZNF644, ZNF649, ZNF653, ZNF665, ZNF667, ZNF671, ZNF675, ZNF676, ZNF677, ZNF681, ZNF682, ZNF69, ZNF699, ZNF700, ZNF701, ZNF708, ZNF709, ZNF71, ZNF714, ZNF724, ZNF726, ZNF728, ZNF729, ZNF730, ZNF737, ZNF738, ZNF749, ZNF761, ZNF763, ZNF765, ZNF766, ZNF77, ZNF772, ZNF773, ZNF776, ZNF780A, ZNF780B, ZNF784, ZNF787, ZNF790, ZNF791, ZNF792, ZNF793, ZNF799, ZNF805, ZNF808, ZNF813, ZNF816, ZNF816-ZNF321P, ZNF823, ZNF829, ZNF83, ZNF835, ZNF836, ZNF841, ZNF844, ZNF845, ZNF846, ZNF85, ZNF850, ZNF865, ZNF875, ZNF878, ZNF880, ZNF888, ZNF90, ZNF91, ZNF93, ZNF98, ZNF99, ZNHIT6, ZNRF4, ZRANB2, ZSCAN4, ZSCAN5A, ZSCAN5B, ZSWIM4, ZSWIM9, ZYG11A, ZYG11B, ZZZ3
